Paper: PMC4644186
Source: Rummagene, which extracts columns of genes from supplementary tables. Genes are given as human symbols even where the study used another organism, and not in the table's order.

Column: v1.xml-Table_4-GENE
Genes (27): B4GALT1 B4GALT2 FUT1 FUT2 FUT3 FUT4 FUT5 FUT6 FUT7 FUT8 FUT9 MAN1A1 MAN1A2 MAN1B1 MAN1C1 MAN2A1 MAN2A2 MGAT1 MGAT2 MGAT3 MGAT4A MGAT4B MGAT4C MGAT5 ST3GAL1 ST3GAL2 ST6GAL1
